Source: Rummagene, which extracts columns of genes from supplementary tables. Genes are given as human symbols even where the study used another organism, and not in the table's order.

Genes (28): CCL16, PMCH, CD40, ITM2C, BTLA, CD2, IDO1, PRF1, GPR146, CD83, BACH2, VSIR, CXCL10, KLRC1, IFNG, PDCD1, CLEC4C, HLA-E, B2M, CCL17, EVI2B, CD4, CCL5, CMA1, IL12RB2, CD1A, CD8A, DDX4
Column: Table_3.xls-Sheet1-Unnamed_1
Caption: ssGSEA scores. We obtained the signatures for immune cell types from previous publications (21–23). (**Supplementary Table 3**)  Click here for additional data file

Genes (26): LAIR2, TBX21, HLA-A, SELP, HSD17B11, LAMP3, KLRF1, PLAT, CXCR3, CCL22, CD1E, TMPRSS6, CD226, VSIR, CD58, LAG3, IFIT1, CD19, BANK1, MS4A2, CD68, TPO, CD274, GZMA, CD38, CXCL13
Column: Table_3.xls-Sheet1-Unnamed_2
Caption: ssGSEA scores. We obtained the signatures for immune cell types from previous publications (21–23). (**Supplementary Table 3**)  Click here for additional data file

Genes (23): CD8B, CD27, LGALS9, CD160, IFIT2, CCND1, KDM6B, TAP1, CCL1, THEMIS2, CXCR5, HLA-C, CTLA4, TPSAB1, AHR, TGFBR2, GZMB, BLK, CD209, CLEC5A, SMAD2, CD70, CTSC
Column: Table_3.xls-Sheet1-Unnamed_3
Caption: ssGSEA scores. We obtained the signatures for immune cell types from previous publications (21–23). (**Supplementary Table 3**)  Click here for additional data file

Genes (18): STAT4, LAPTM4B, TNFRSF9, MEGF9, BTLA, CXCL2, CCL13, CYBB, IL3RA, CXCL10, IFIT3, GLYR1, PDCD1LG2, ICOSLG, CD28, LGMN, CXCR6, CD244
Column: Table_3.xls-Sheet1-Unnamed_4
Caption: ssGSEA scores. We obtained the signatures for immune cell types from previous publications (21–23). (**Supplementary Table 3**)  Click here for additional data file

Genes (16): TFRC, CD40LG, CCL14, NECTIN3, PLAUR, GATA3, IRF7, SLAMF1, CD79A, HLA-DQB1, ICOS, MNDA, CD38, CD274, CXCL13, FUCA1
Column: Table_3.xls-Sheet1-Unnamed_5
Caption: ssGSEA scores. We obtained the signatures for immune cell types from previous publications (21–23). (**Supplementary Table 3**)  Click here for additional data file

Genes (17): HLA-DQB2, CXCL9, CD80, TNFSF14, ISG20, NLRP12, RNF145, IL26, IL12RB2, GPNMB, TGFBR3, AIM2, F5, IRF8, ICOS, CD79B, CTLA4
Column: Table_3.xls-Sheet1-Unnamed_6
Caption: ssGSEA scores. We obtained the signatures for immune cell types from previous publications (21–23). (**Supplementary Table 3**)  Click here for additional data file

Genes (16): LILRA4, IL11RA, NETO2, LTA, FCRL1, SLAMF1, PADI4, TIGIT, HAVCR2, HLA-DQA2, GNLY, PDCD1LG2, MMP7, HS3ST2, TNFSF15, MX1
Column: Table_3.xls-Sheet1-Unnamed_7
Caption: ssGSEA scores. We obtained the signatures for immune cell types from previous publications (21–23). (**Supplementary Table 3**)  Click here for additional data file

Genes (16): CCL11, CSF2, TIGIT, MX2, ADAT2, HLA-DQA1, PHEX, GZMB, KLRD1, TNFSF18, SELL, ICAM1, LAG3, TNFRSF18, FCRL3, LGMN
Column: Table_3.xls-Sheet1-Unnamed_8
Caption: ssGSEA scores. We obtained the signatures for immune cell types from previous publications (21–23). (**Supplementary Table 3**)  Click here for additional data file

Genes (15): MX2, MMP9, IFNG, IRF4, TNFSF4, TRANK1, CHST2, TNFRSF25, RSAD2, LAIR1, HVCN1, IL4I1, CD70, PLD4, HLA-A
Column: Table_3.xls-Sheet1-Unnamed_9
Caption: ssGSEA scores. We obtained the signatures for immune cell types from previous publications (21–23). (**Supplementary Table 3**)  Click here for additional data file

Genes (14): TNFSF8, TM4SF19, CTLA4, TNFSF10, PTCRA, TNFRSF4, IL12A, RALGPS2, TIGIT, HLA-DMA, TNFSF9, PRKCQ, IL33, CXCL9
Column: Table_3.xls-Sheet1-Unnamed_10
Caption: ssGSEA scores. We obtained the signatures for immune cell types from previous publications (21–23). (**Supplementary Table 3**)  Click here for additional data file

Genes (9): IL12B, FCRL5, NFE2L3, ANXA1, TNFSF9, HLA-DOB, TNFRSF8, CXCL12, ICOSLG
Column: Table_3.xls-Sheet1-Unnamed_11
Caption: ssGSEA scores. We obtained the signatures for immune cell types from previous publications (21–23). (**Supplementary Table 3**)  Click here for additional data file

Genes (8): KIR3DL1, HLA-DRB1, SIRPG, CXCL10, TLR2, TNFRSF9, IRF1, LIMA1
Column: Table_3.xls-Sheet1-Unnamed_12
Caption: ssGSEA scores. We obtained the signatures for immune cell types from previous publications (21–23). (**Supplementary Table 3**)  Click here for additional data file

Genes (8): PLA2G2D, PRF1, TNFSF14, LPXN, BMPER, CD86, IL1R2, HFE
Column: Table_3.xls-Sheet1-Unnamed_13
Caption: ssGSEA scores. We obtained the signatures for immune cell types from previous publications (21–23). (**Supplementary Table 3**)  Click here for additional data file

Genes (7): STAT1, BMP8A, HLA-B, PDCD1, IL2RG, ICOS, ITGA2
Column: Table_3.xls-Sheet1-Unnamed_14
Caption: ssGSEA scores. We obtained the signatures for immune cell types from previous publications (21–23). (**Supplementary Table 3**)  Click here for additional data file

Genes (7): LAIR1, TBX21, CXCL11, HSDL2, CCL5, MX1, HLA-DRB5
Column: Table_3.xls-Sheet1-Unnamed_15
Caption: ssGSEA scores. We obtained the signatures for immune cell types from previous publications (21–23). (**Supplementary Table 3**)  Click here for additional data file

Genes (6): TNFRSF8, HLA-DOA, HTATIP2, HMOX1, IL21R, LCK
Column: Table_3.xls-Sheet1-Unnamed_16
Caption: ssGSEA scores. We obtained the signatures for immune cell types from previous publications (21–23). (**Supplementary Table 3**)  Click here for additional data file

Genes (6): IL17B, TNFSF15, HLA-DPB1, TRAF3IP3, CD276, FKBP1A
Column: Table_3.xls-Sheet1-Unnamed_17
Caption: ssGSEA scores. We obtained the signatures for immune cell types from previous publications (21–23). (**Supplementary Table 3**)  Click here for additional data file

Genes (6): HLA-DRA, TIGIT, TIRAP, TNFRSF14, TNFRSF9, CD86
Column: Table_3.xls-Sheet1-Unnamed_18
Caption: ssGSEA scores. We obtained the signatures for immune cell types from previous publications (21–23). (**Supplementary Table 3**)  Click here for additional data file

Genes (5): ILF2, IDO2, IL33, CCR8, MAL
Column: Table_3.xls-Sheet1-Unnamed_19
Caption: ssGSEA scores. We obtained the signatures for immune cell types from previous publications (21–23). (**Supplementary Table 3**)  Click here for additional data file

Genes (5): LTA, CX3CR1, CD276, PTGES, LILRB1
Column: Table_3.xls-Sheet1-Unnamed_20
Caption: ssGSEA scores. We obtained the signatures for immune cell types from previous publications (21–23). (**Supplementary Table 3**)  Click here for additional data file

Genes (6): HLA-F, DOK2, CD40, SLC35F2, TNFRSF12A, CCR8
Column: Table_3.xls-Sheet1-Unnamed_21
Caption: ssGSEA scores. We obtained the signatures for immune cell types from previous publications (21–23). (**Supplementary Table 3**)  Click here for additional data file

Genes (6): TNFSF12, TNFRSF4, HLA-G, IL21R, CD6, SCARB1
Column: Table_3.xls-Sheet1-Unnamed_22
Caption: ssGSEA scores. We obtained the signatures for immune cell types from previous publications (21–23). (**Supplementary Table 3**)  Click here for additional data file

Genes (6): CD14, PAG1, TNFSF14, CSF3, AHCYL1, HLA-DMB
Column: Table_3.xls-Sheet1-Unnamed_23
Caption: ssGSEA scores. We obtained the signatures for immune cell types from previous publications (21–23). (**Supplementary Table 3**)  Click here for additional data file

Genes (6): SOCS2, TNFSF4, HHLA2, HLA-DPA1, LAX1, BLNK
Column: Table_3.xls-Sheet1-Unnamed_24
Caption: ssGSEA scores. We obtained the signatures for immune cell types from previous publications (21–23). (**Supplementary Table 3**)  Click here for additional data file

Genes (5): BMP3, PLEK, CD244, IFIT3, ETV7
Column: Table_3.xls-Sheet1-Unnamed_25
Caption: ssGSEA scores. We obtained the signatures for immune cell types from previous publications (21–23). (**Supplementary Table 3**)  Click here for additional data file

Genes (5): CX3CL1, RETNLB, PIK3CD, BCL2L1, CD274
Column: Table_3.xls-Sheet1-Unnamed_26
Caption: ssGSEA scores. We obtained the signatures for immune cell types from previous publications (21–23). (**Supplementary Table 3**)  Click here for additional data file

Genes (5): SLAMF1, BMP5, RRAGB, IFIT2, HAVCR2
Column: Table_3.xls-Sheet1-Unnamed_27
Caption: ssGSEA scores. We obtained the signatures for immune cell types from previous publications (21–23). (**Supplementary Table 3**)  Click here for additional data file

Genes (5): CD27, ACSL4, CXCR2, ISG15, XCL1
Column: Table_3.xls-Sheet1-Unnamed_28
Caption: ssGSEA scores. We obtained the signatures for immune cell types from previous publications (21–23). (**Supplementary Table 3**)  Click here for additional data file

Genes (5): BTLA, OAS2, TNFRSF10D, GPR171, CHRNA6
Column: Table_3.xls-Sheet1-Unnamed_29
Caption: ssGSEA scores. We obtained the signatures for immune cell types from previous publications (21–23). (**Supplementary Table 3**)  Click here for additional data file

Genes (5): LGALS9, BMP2, REL, XCL2, BATF
Column: Table_3.xls-Sheet1-Unnamed_30
Caption: ssGSEA scores. We obtained the signatures for immune cell types from previous publications (21–23). (**Supplementary Table 3**)  Click here for additional data file

Genes (5): TMIGD2, CXCL14, OAS3, LAX1, TBX21
Column: Table_3.xls-Sheet1-Unnamed_31
Caption: ssGSEA scores. We obtained the signatures for immune cell types from previous publications (21–23). (**Supplementary Table 3**)  Click here for additional data file

Genes (5): CD2, CD28, CD44, ADPRH, CCL28
Column: Table_3.xls-Sheet1-Unnamed_32
Caption: ssGSEA scores. We obtained the signatures for immune cell types from previous publications (21–23). (**Supplementary Table 3**)  Click here for additional data file

Genes (5): CD48, CD53, TNFRSF4, PPARG, CXCL3
Column: Table_3.xls-Sheet1-Unnamed_33
Caption: ssGSEA scores. We obtained the signatures for immune cell types from previous publications (21–23). (**Supplementary Table 3**)  Click here for additional data file

Genes (5): ANKRD10, KLHL6, TNFRSF25, BMP6, BST2
Column: Table_3.xls-Sheet1-Unnamed_34
Caption: ssGSEA scores. We obtained the signatures for immune cell types from previous publications (21–23). (**Supplementary Table 3**)  Click here for additional data file

Genes (5): CD40LG, CCL21, SLAMF6, OAS1, CD274
Column: Table_3.xls-Sheet1-Unnamed_35
Caption: ssGSEA scores. We obtained the signatures for immune cell types from previous publications (21–23). (**Supplementary Table 3**)  Click here for additional data file

Genes (5): CD40, NOX1, ADORA2A, CASP1, CXCL9
Column: Table_3.xls-Sheet1-Unnamed_36
Caption: ssGSEA scores. We obtained the signatures for immune cell types from previous publications (21–23). (**Supplementary Table 3**)  Click here for additional data file

Genes (5): VTCN1, LY75, CCL23, SIT1, PLA2G2A
Column: Table_3.xls-Sheet1-Unnamed_37
Caption: ssGSEA scores. We obtained the signatures for immune cell types from previous publications (21–23). (**Supplementary Table 3**)  Click here for additional data file

Genes (5): NPTN, IL6, IFIT1, TNFRSF4, CD160
Column: Table_3.xls-Sheet1-Unnamed_38
Caption: ssGSEA scores. We obtained the signatures for immune cell types from previous publications (21–23). (**Supplementary Table 3**)  Click here for additional data file

Genes (5): CD79A, SSTR3, CD44, TNFRSF18, IFITM3
Column: Table_3.xls-Sheet1-Unnamed_39
Caption: ssGSEA scores. We obtained the signatures for immune cell types from previous publications (21–23). (**Supplementary Table 3**)  Click here for additional data file

Genes (5): TNFSF18, GRSF1, IL17RD, IL1RN, CD247
Column: Table_3.xls-Sheet1-Unnamed_40
Caption: ssGSEA scores. We obtained the signatures for immune cell types from previous publications (21–23). (**Supplementary Table 3**)  Click here for additional data file

Paper: PMC7461944
